Source: Rummagene, which extracts columns of genes from supplementary tables. Genes are given as human symbols even where the study used another organism, and not in the table's order.

Genes (1592): MRPL37, PSMC6, PRMT5, METTL17, GTF2E1, RPS4X, EIF6, SF3A2, POLR2I, GTF2F2, ATP6AP1, PRRC2A, NOL7, MED28, TIMM9, ELP6, RRP1, COG8, GINS1, RPL21, SDAD1, YY1, PFN1, ZMAT2, CPSF1, RBM17, RACK1, TUBA1B, TSEN54, CENPW, MT1H, MVD, DHX9, XPO1, MRPL41, ZNF492, RPL24, NPLOC4, DUT, FTSJ3, MRPS23, EIF3B, MAK16, HAUS2, UTP11, CHAF1B, TRAIP, GTF2H2C, SART1, PCBP1, NFS1, DOHH, ATP23, HNRNPU, LSM10, SMARCB1, DHDDS, SDHAF2, NEDD1, COX7B, NDUFB9, RNMT, THOC7, SEC61G, MEPCE, IFNL2, DTL, EIF4A1, UQCRFS1, TRMT112, UBE2L3, SF1, PMPCA, ARCN1, PPP1R14B, PYM1, MRPL33, VARS2, SSBP3, BMS1, NOB1, MRPS34, COPG1, PDCD7, MRPL27, BRIX1, PPP1CB, FDPS, SEC61A1, ANAPC5, SNAPC3, AK6, AGAP6, CFAP20, RNF20, SNW1, SRFBP1, RPAP1, CENPK, CFC1, POTEM, MCM3, RPP38, SUGP1, CWC22, SPOUT1, NDUFS5, DNM2, WDR74, SF3A1, TBCB, ALYREF, LTV1, ISCA2, SRP54, POLR3F, BRF1, INTS1, WDR46, COXFA4, TIMM44, DHX16, CDK7, RPL4, RBMX, MCM10, PSMC3, GEMIN7, POLR2D, HEATR1, PDRG1, TTF1, PWP1, PRELID1, TARS2, SFSWAP, RPS9, IFITM3, EIF4G2, SRPRA, GUK1, EIF4B, PRPF38B, EEF2KMT, PPA1, AURKAIP1, SSB, TAF6, EXOC3, MCMBP, RPS3, POLR1B, EIF4A3, COX17, TIMM10, SRF, WDR7, NEDD8, SLU7, VPS13D, CINP, PNISR, RBBP5, HSP90B1, CENPC, PSMB7, TUBG2, CEBPZ, TP53RK, RNF113A, DMAP1, EXOSC8, DHFR2, HMGA1, MRPL10, OXA1L, PRPF19, DDX47, HAUS4, PAXBP1, MTBP, RPL18, ERCC3, RPL22, MAX, RPN1, TRA2B, MRPS10, SF3B3, CCDC107, TPX2, RPL23A, EAPP, RNF123, RANBP2, BUD13, PPP1R12A, CLEC18C, TEFM, LSM6, NUMA1, HIGD2A, ORC3, KIN, POLR3A, DDX55, TXNL4B, AQP7, NUP160, TEX10, HNRNPM, IPO13, RPL14, TBL3, CDCA8, POLR1C, CSNK1A1, SUPV3L1, STRAP, OTOP1, TRAPPC5, PPIE, SMG1, UBR4, VPS51, ELP4, REV3L, BRF2, COX6A1, THOC5, SNRPD1, EXOSC9, UBA3, DDX56, PLA2G10, SAE1, MED11, ZFC3H1, POLA1, EMC3, PSMB5, RPN2, EXOSC4, MED22, MNAT1, TINF2, FOXD4, PSMD8, TBP, POLR3B, RPL23, SLC39A7, DDX59, TRAPPC8, CHMP4B, HIRA, INHBE, SACM1L, MTOR, RUVBL2, TFAM, POP5, WDR75, TONSL, ABCF1, WDR55, POLR2L, NOP14, SDHD, SLBP, LIN52, YTHDC1, BUB1B, POLR2F, UTP4, HAUS7, URB2, ALG1, PCBP2, VPS41, TRAPPC1, POLR1G, KLC2, EXOSC10, RPL34, U2AF2, PLRG1, HAUS6, EEF1G, AARS2, PIK3C3, PES1, CDCA5, NRF1, KIF4A, RRP7A, PRELID3B, COX7C, EIF2B1, TRMT5, TAF1D, SBDS, CHMP7, TAF5, CDC45, EP400, RBM42, SDE2, TBCE, MRPL38, RPL37, ATP6V1E1, ERCC2, PPP4C, PGS1, CELSR2, WDR3, SAP30BP, SYS1, TBCA, CKAP5, ATP6AP2, TXN, TGS1, COG2, POM121C, PSMG4, OSTC, HAUS1, PAM16, UTP6, ALG11, PSMD13, TFIP11, NUCLEOLIN, ATP6V1H, MFAP1, DGCR8, BTF3, MAD2L1, SPAG5, KRT86, EXOC1, DKC1, HAUS8, POP1, WEE1, SEC63, DBR1, AIRIM, OSGEP, ZC3H18, SURF6, TOMM20, XRCC5, COQ2, COG3, CDK9, PTCD3, DIS3, UTP15, COPS3, NELFB, USP17L5, CHAF1A, AKIRIN2, IPO7, ICE1, TOP3A, PTPN23, SDHC, EXOSC2, POLR3K, GEMIN5, PCNA, PRPF18, RPL6, SNRPE, CENPN, UPF2, RPL9, USP8, PELP1, RTCB, TAF1, TFRC, PABPN1, SRP14, RPL36, NDC1, CTNNBL1, DDX11, DIMT1, ATP1A1, INTS8, MED4, TPI1, RPL7L1, SUPT16H, ROMO1, TAMM41, SRP68, INCENP, ZNHIT6, ABT1, PMPCB, GPN3, ABCB7, UBA1, CLSPN, PGAM4, ETF1, POLR3C, SRSF3, NOP10, PPP1R11, CACTIN, MAP1LC3B, MAGOH, BCL2L1, RRP12, FAU, NUP93, NOL6, DNMT1, RPL27A, ANAPC10, TFDP1, MVK, CPSF2, PPIL4, EIF4G1, CNOT3, TCERG1, SNRNP27, MRPL4, DDX3X, CUL1, RPL7A, IPO9, NFATC2IP, TCF7, MSTO1, ANAPC4, NOP56, SNRPD3, POLD1, MRPS16, PRPF31, SUMO2, NUP205, DDX10, NUDT21, DDX41, CEP131, TANGO6, DHX8, CACNB3, CSE1L, RPL17, POLD2, VDAC1, UBE2D3, LCE1A, ATP6V0D1, PHAX, KMT5A, PABPC1, KIF18A, RPS19, DYNLRB1, FNBP4, HINFP, DNAJA3, PKM, GBF1, SCNM1, SNUPN, RPS15A, PRAC1, DDX27, RPE, TARDBP, SUPT5H, NACA, ALG2, ZNF207, LAMTOR3, NAT10, FNTB, POTEI, TIPIN, AAMP, LSM5, COQ4, LCE1E, BCCIP, SNAPC1, SNF8, LRRC37B, DCTN6, CNOT1, ANAPC2, POLR2G, GRWD1, RPA2, SMC3, ZBTB11, RFC5, SMARCE1, FBXO5, MRPL45, NAA20, TAF1B, RASA4, RPS25, MMS19, SNAPIN, SMC1A, TRAPPC11, TIMM13, NDC80, NSL1, CCDC137, CDC37, TMEM258, NOL11, NDUFB3, STX18, TMA7, RPL31, YPEL5, WDR36, RPL13, TOR2A, NAA35, MED29, VCP, TTC1, LONP1, WDR82, DENR, SYF2, PPWD1, XPO5, DCTN4, SF3B5, EIF2S1, RHOQ, BRD8, UBE2N, SFPQ, ACTR1A, TBC1D28, ISG20L2, DDOST, RPS5, MTPAP, GSPT1, MARS2, CCDC59, PCF11, ABCE1, TRIM48, MRPL36, RPS20, CIAO1, CRCP, DHPS, COASY, MED7, MRGBP, UBQLN4, NOL12, CDC20, GINS3, BORA, WDR43, TMA16, PRPF6, COPZ1, CHMP2A, GPN1, NUDC, DDX20, KNL1, NAE1, IMP4, PSMD7, GTF3C5, ZC3H8, RPS27A, TTI1, VMA12, NCBP2, GON4L, WNK1, PDCD2, RAB1B, RAD21, GRPEL1, BCLAF1, BANP, SYVN1, UTP20, NOL8, PPIL2, CPSF3, ALG14, ECT2, PAFAH1B1, JAZF1, NDOR1, SRCAP, RBM39, NUP214, POLR2H, INO80B, COPE, RPF1, RPLP2, SOWAHC, NAA50, CENPA, SAMM50, GTF2A1, PSMA4, TUBA1C, ORC4, RPS14, NELFE, HSPA5, NUP153, CDC42SE1, TSLIG1, SNRNP25, WDR25, ILF2, MRPS18A, POLR1A, POMP, RHEB, PPP1CA, AFG2A, NUP62, MED6, CDC23, ACTR10, TSEN34, DCLRE1B, PI4KA, NAA10, GJA3, LST1, MRPS22, UBL5, BDP1, GTF2H3, EEF1A1, GABPA, ECD, ATR, PSMA5, BUB3, SENP6, LSM7, PPP2CA, YRDC, RBBP6, FBL, SRSF1, GTF2B, VPS25, EXOSC5, ATP6V1B2, ESPL1, MAD2L2, MRPS28, NAA15, RMI1, EIF5A, LETM1, PRPF38A, PAF1, TIMCC, TAF10, UBC, CCAR1, INTS5, WDR12, KANSL3, HAPLN2, HYOU1, RPS2, CHD4, PSMD12, RPS15, ALDOA, CTR9, NOLC1, ANKLE2, NOC2L, YJU2B, TUT1, TPT1, RBM25, FSAF1, CEP192, ATP2A2, MRPL57, SPCS2, SASS6, SMC6, PYROXD1, NOC4L, MED17, NUP98, AQR, RPS10, NUTF2, POLR2B, UBA52, ZNHIT3, NUP54, ZBTB35, GINS2, ATP6V1F, BANF1, DHX36, ZNF141, DCTN2, INTS7, NDUFA13, SCYL1, SS18L2, CHCHD4, EIF2B5, HYPK, RPP30, ACTL6A, PMF1, PHB2, NDUFA11, RPP40, ELP5, KCMF1, COPS4, DDX46, MAD2L1BP, NISCH, CCT4, GGTLC1, EIF3H, RPL3, PKMYT1, CSTF3, RPAIN, ACTG1, TSR1, DDX6, DBF4, PSMC1, PISD, HMGN2, NUP107, POLR1F, COPS5, MLX, RNF4, EFTUD2, PSMB3, SARNP, MYBBP1A, BOP1, LCE3A, HNRNPK, MYC, GTPBP4, SNRNP70, RNF8, COPS6, ADSL, MRPL53, MBTPS2, RABGGTA, BUD31, FCF1, TCOF1, ZNHIT2, NCAPD3, EIF3E, COX5B, LSM3, TUBGCP5, PLK4, URB1, LILRA6, EIF3G, MRPS12, POU5F1B, AURKA, CCNH, RPL35, GPN2, SNRPG, TTC4, TBCD, GLE1, MED9, DHX37, SMC5, PFDN6, MYO1H, MCM7, RPA1, SARS2, EIF2B4, PRP4K, GFER, CCNA2, PDPK1, ATP6V0C, RPL10, PSMC4, GTF3A, DDX42, SNRPA1, RPL5, EXOSC3, RBMXL1, TUBB, CRNKL1, CHMP3, EXOSC7, RBX1, ZMAT5, LAMTOR4, PPIA, TUBGCP2, BRD4, MRPS35, FARSB, PRMT1, POTEG, RPL36A, MST1, TXNL4A, UQCRH, CDC42, TMEM183A, METAP2, MED27, CDK12, VPS18, GTF3C1, MED21, NOP58, USPL1, ATRIP, ACTR8, DDX21, GTF3C4, PDCD11, NMD3, NELFA, USP10, TAF7, CDC16, HMGCR, COX5A, CHTF8, SMU1, MT1B, MED26, TOP1, ELP3, PGK1, DTYMK, HJURP, PSMB6, MED20, USP39, GTF2F1, RNF40, UBB, EIF2B3, KANSL1, UBA2, BUB1, WDR5, OIP5, RNPS1, EIF1AD, CCT8, WDHD1, DPAGT1, CDC123, CTCF, POLE, PELO, RBBP4, MZT1, INS, PNO1, NCAPH2, EWSR1, MAGEA6, UTP23, PPP1R15B, INTS9, SMG6, COPB2, ZCRB1, SLC9B1, PSMA1, ARL2, RBM14, RAD17, SNAPC5, EIF2B2, CCT2, LUC7L3, DDX23, FNTA, LSG1, IARS2, RBM28, TMED2, TIMM23, POLR1H, SSU72, MOCS3, SRBD1, DYNC1H1, NUF2, PSMC2, METTL16, HDAC3, YEATS2, FDX2, RPL27, LAS1L, EFL1, TICRR, MCM3AP, MMS22L, RCC1L, MED31, EXOSC6, GEMIN4, KDM8, KANSL2, TAF12, ZNF574, SGO1, GPR61, NUP88, EMC7, PPP1R8, NUP85, MED14, WARS2, THOC2, RPS8, NFYB, SRPRB, IPO11, TRAPPC3, ELAC2, CWC25, SRP72, XRCC6, PPP1R7, POLA2, CWF19L2, CNN2, WDR18, DDX18, RAD9A, ZCCHC9, VPS33A, RRP9, RNGTT, SF3B2, CCNK, UQCRQ, ELL, MRPS27, DHX38, BNIP1, THG1L, ATP6V1G1, DYNC1I2, DDX52, CCT3, THOC1, DSN1, GOSR2, TUBGCP6, CENATAC, NOP9, RBM19, WBP11, UBE2I, MRPL14, RSRC2, MCM6, C19orf53, DAD1, CPSF6, HAUS3, KRT8, VPS72, CDC26, SUPT6H, RCC1, DAP3, WDR77, NOP16, RPS16, SIN3A, SPC24, KRABD5, CCNB1, RPL15, NSMCE3, ATP6V0B, AHCTF1, SETD1A, ANAPC11, COPS2, MRPL50, PSMD1, ZRSR2, UPF1, CHCHD1, PPAT, KAT8, RPL11, ZNF830, RBBP8, RAC1, NPIPA5, PSMD11, TPRKB, ATXN10, SPDYE1, ARGLU1, C9orf78, PSMD3, ZNF593, MAT2A, PGAM1, RABL2A, DNAJC9, MRPL35, MRPL49, SRSF6, RPL8, SBNO1, PREB, TCP1, RPF2, MRPS7, CDC73, CA5A, PRPF4, RPL30, LENG8, ATP6V1C1, PRPF8, DDB1, EIF3I, CDC7, SPCS3, RAN, RBM10, STX5, SEC61B, ATP6V1A, PRC1, GEMIN8, NIFK, ALG13, UTP18, RMP64, INO80, PTPA, DNTTIP2, ORC1, NSA2, POLR2C, RELA, YJEFN3, PSMA2, OPA1, SPRTN, RPP21, TRRAP, RPL7, HNRNPH1, PRIM1, SON, DONSON, RBM48, SMAGP, MIS18BP1, MRPL55, MLST8, USP36, TOPBP1, CTDP1, UBTF, SHQ1, TUBG1, SART3, RABGGTB, TERF1, SRRT, CDC40, HAUS5, FXN, MRPS21, NELFCD, PC, MRPL32, TAF1A, RPL13A, PPAN, SMC2, CENPT, RPL12, RFC3, UXT, CYCS, ARIH1, PUF60, NOM1, RPAP2, POLE2, BPTF, RBM22, MT1E, PHF5A, SKA3, THAP1, NOC3L, NIP7, GTF2H4, INTS2, CCT5, GEMIN6, PAK1IP1, CYP4F2, KDM2A, RRN3, CIAPIN1, MCM2, PSMB1, CMPK1, CRLS1, C1QBP, RAD51C, GTF2E2, HCFC1, PSMD6, EIF3J, SLC25A3, RPL32, DCTN5, GGPS1, CENPI, HSPA9, FIP1L1, PIP5K1A, FDXR, SRSF10, RFT1, ORC6, TRNT1, POLD3, GINS4, DHX15, CHEK1, PWP2, SMC4, URI1, MRPS5, CPSF4, PNKP, NCBP1, RPL26, RPS6, SNRNP200, PPIL1, RPS21, RPS24, HUWE1, MRPS25, TSFM, OSBP, KIF11, CRIPTO, GMPS, SNRNP40, WBP1, RSL1D1, POP4, NOP2, CENPE, NCAPG2, DUXA, GGTLC2, KCNJ12, MRPL43, COG1, UQCR11, OGT, SEC16A, CHERP, KIF23, PRDM10, COPA, TOMM40, ATP6V1D, METTL3, ZPR1, CAPZB, MED18, RAD51D, LCE2B, RBM8A, LSM11, CLTC, EIF3A, ACIN1, MRTO4, EEF2, RPS12, PSMG3, STIL, SMNDC1, MDN1, CD8B, GNL3L, PSMA6, ARPC3, RAD51, RPL19, DHX33, NAPA, AP2M1, SNRPB, HMGCS1, PRCC, NDUFAF8, RCL1, LSM4, GNL2, CLASRP, TNPO3, KPNB1, BCAS2, LCE2A, CCT7, NOPCHAP1, MIS12, INTS4, TPR, IMP3, MRPL21, TIMM29, TADA2A, TUBA3D, U2SURP, MRPL24, LYRM4, RTF1, EXOC5, SAP18, WTAP, TAF1C, RBMX2, SPRYD4, TELO2, RNPC3, NGDN, PGD, MRPL9, TTK, SRSF7, AHCY, SRSF11, NUP43, HSPD1, TRIAP1, GPKOW, SKIC8, PFDN2, NAA25, RACGAP1, ATF4, POP7, CRCT1, RPL38, RRS1, RUVBL1, PSMC5, EBNA1BP2, PPRC1, SPC25, NDUFB7, LRR1, AURKB, CLP1, TIMM22, USP37, ARPC4, RPL18A, RINT1, MIS18A, MRPL34, PSMD2, RIOK2, TUBGCP3, RPS19BP1, NXF1, DNAJC17, DDX51, GTF3C2, POLRMT, YBX1, EIF4E, SMR3B, EIF3F, KIF20A, NPM1, CDK2, RSL24D1, RPL35A, METTL14, GTF2H1, ILF3, SNRNP35, SNRPF, PPIAL4G, PSMA3, VPS28, ADAT3, INTS3, SNAPC4, GTF2H2, SYMPK, TSR2, NFYC, PYURF, EIF2S2, TAF2, TTF2, NUP155, RPS28, ZNF559, NRDE2, EIF1, MASTL, CSTF1, HSPE1, KAT5, ZNF335, POLR3H, TFB2M, ISCU, MED30, RPS18, SPDL1, EXOSC1, SF3A3, RPSA, ACTR2, DNAJC8, CCT6A, EIF3M, PSMA7, SLC35B1, VBP1, NOL9, NUS1, XAB2, NKAP, DDX54, DPH3, EIF3D, ZNF730, MRPS11, HNRNPC, PSMB2, NCAPH, UBE2M, ZNF468, NLE1, DDX49, WDR83, FBLIM1, RANGAP1, RFC4, MED8, XRN2, ESF1, BARD1, RPA3, SSRP1, SNIP1, PFDN5, PNPT1, SNRNP48, TAF8, CHMP6, KRR1, SNRPD2, VMP1, RPL10A, LSM2, IK, HRK, CDK1, SPTLC1, GNL3, CMTR1, UTP3, COPS8, CLNS1A, MCM5, TRAPPC4, SUDS3, EIF2S3, EEF1B2, NHP2, PPP1R2, PNN, POLR3E, PSMD4, TOMM22, PSMD14, TOP2A, NVL, COG4, TTI2, RPL36AL, POLR2E, RRM1, E4F1, AATF, NCAPG, RPAP3, HSCB, POLR1E, SEH1L, GNB1L, SMG5, MFN2, YEATS4, ARMC7, RTEL1, SNRPC, AFG2B, ERH, COPB1, CDC27, NPAT, RPS13, PSMB4, RPS7, TBCC, DDX24, SRSF2, GAR1, CADM4, TSG101, ACTR6, UBAP1, CDT1, NUP133, LCE5A, BYSL, RPS29, RRP15, SF3B4, RPL28, CCDC86, CDC5L, GSDMA, ELP2, SEC13, VMA22, RFC2, FEN1, RPL37A, CDC6, ANAPC1, EIF5, MOB4, FARSA, PSMG2, NUBP1, SRP19, EIF1AX, COA5, METAP1, PDAP1, URM1, PRPF40A, NUFIP1, WDR70, GTF2A2, NASP, SKP1, NCAPD2, NSUN4, NUDCD3, HNRNPL, CAP1, WDR33, PLK1, PRAMEF18, NDUFAB1, RPS23, SRRM1, AFG3L2, NOL10, TSEN2, SOD1, RIOK1, RPS11, DCTN3, VPS35, MPHOSPH10, TAF13, MRPS14, POLR2K, CTU2, PPP1R10, SNAPC2, NRBP1, SF3B1, CSNK2B, PHB1, HTATSF1, FAM32A, YKT6, CCDC174, NSF, DHFR, USP5, PPP2R3C, DNAAF10, RPLP0, YARS2, DR1, SNU13, CENPM, SKA1, MCM4, NUBP2, BACC1, TRMT10C, SRP9, KTI12, BIRC5, PA2G4, ZBTB17, RAE1, CENPL, TUBGCP4, MCRS1, IGBP1, RPP14, ZNF407, SLC7A6OS, DDX5, GMPPB, TTC27, SCFD1, GPS1, TIMELESS, THOC3, ISY1, RPLP1, RPTOR, PCID2, PRPF3, GAPDH, HGS
Column: 12864_2021_8129_MOESM1_ESM.xlsx-FiPer_Consensus-hgnc_id

Genes (1590): DDB1, PPP1R14B, IPO7, MRPL49, XPO1, ATP6V1C1, COPZ1, UBB, RPL36, PYROXD1, CCNA2, LUC7L3, POLR2E, KRR1, INHBE, GMPPB, TTC4, PPP2CA, SMC6, UTP11, ECT2, ELP4, MMS22L, TIMM29, RPL17, RRP9, CD8B, DR1, RBBP8, CCT7, WDR70, RACK1, CDK9, NUP43, NOL7, PTPN23, NPAT, CHD4, LCE3A, COPS2, NUDC, KIN, GEMIN5, DHX16, PIP5K1A, TMEM183A, TFIP11, BNIP1, NRF1, LSM5, SRPRB, RUVBL2, DDX6, NOP9, CTR9, HMGA1, EMC3, GSDMA, DDX10, PNKP, PYURF, PRDM10, RPL4, URI1, ACTR2, BCCIP, PPP1R8, POLA2, PPWD1, MED21, ZNHIT2, PRP4K, SRCAP, RSL1D1, SASS6, DHDDS, LCE2A, CSNK1A1, WDR46, POLR1B, PRPF18, WBP1, KANSL2, EXOSC5, DDX49, PPA1, PISD, COG8, HUWE1, VDAC1, PNN, RPN2, EEF1B2, TSG101, UBL5, EIF4G1, POLR1H, SNRPC, NMD3, PAFAH1B1, UTP23, NELFB, RBMXL1, TINF2, LSM7, EMC7, CDC42SE1, SPDYE1, TBP, TANGO6, SYMPK, CACTIN, STRAP, URM1, RPE, RFC4, FAM32A, ISCU, TNPO3, ANAPC1, PSMA2, DNMT1, COPS4, NUP205, COPS5, UXT, NUBP1, ACTL6A, IARS2, MYO1H, RPL7L1, CCNH, TRAPPC8, INTS9, PLA2G10, CSTF3, CENPC, UTP6, INTS4, NRBP1, MAD2L2, SCYL1, TIMELESS, CDK1, WDR82, CHMP2A, TUBA1B, ISG20L2, TAF7, EIF4A1, CHCHD4, GPN2, GAPDH, EXOSC7, MED30, FDPS, PPP1R12A, RNMT, FNTA, SYS1, PRPF8, TAF13, UBA52, LAMTOR3, NFS1, TSR2, KCNJ12, CDC40, RHEB, HSPE1, MRPL55, MCM3AP, ETF1, RBMX2, MCRS1, SRP54, CTU2, METAP2, LSM11, AURKAIP1, HAUS3, EXOSC1, KDM2A, CMTR1, UPF1, NSUN4, RPS7, CRCT1, PPAN, TAF8, TAF1B, MRPS14, TUT1, TOP1, RPL12, CEBPZ, MIS18A, JAZF1, MZT1, NOPCHAP1, CHEK1, MRPL57, KRT8, RSL24D1, MRPL43, RPL13A, POLR2G, MRPS35, POLR3F, UQCR11, SRSF11, TFB2M, RFC2, RCC1L, RIOK1, TOMM22, PYM1, PAM16, SNAPIN, PLK1, PRIM1, MRPL27, MRPL9, CUL1, ELP6, SMNDC1, NDOR1, SRSF10, SBNO1, PRELID3B, TSEN34, PI4KA, AFG2B, EIF1AD, PPP1CA, GTF2B, NDUFAF8, NDC80, HIRA, SACM1L, EIF4B, GTF3C4, RPLP2, WDR75, PFDN5, MRPL53, RPS25, GTPBP4, ARPC3, USP36, CDC5L, ZBTB35, TUBGCP2, MRPL50, RPL27A, MPHOSPH10, EIF3G, ATP2A2, RBM17, KMT5A, PPAT, MMS19, WDR12, RPP38, PSMD14, STX18, RPL24, CCDC107, LST1, DCLRE1B, DBR1, PSMD8, HAUS2, AK6, UBA2, HMGN2, TFAM, THOC2, NAA50, UBC, EIF1, PWP2, C1QBP, PKM, TOR2A, POTEI, PREB, EIF3B, TIMM13, EXOSC6, ALDOA, RBM10, COX6A1, SPC25, TIMM44, CLSPN, RPAIN, TGS1, COPS8, MRPS10, PSMC6, PGAM4, ACTR1A, PRPF6, SDHAF2, RNF40, GTF3A, RCL1, LCE2B, RIOK2, CDC42, ATP6AP1, NAE1, FBL, RAN, ZCRB1, CLTC, RPL10, BDP1, TTF1, NUP160, SRSF3, SUPT6H, ATP6V1D, XRCC5, RPL35, PTPA, INTS7, PSMC3, PSMD4, SPOUT1, NOP10, SNUPN, RPL32, PPIL1, ZNF207, DAP3, PDRG1, POLE2, RPL11, NFYC, SRSF7, THOC3, MARS2, EIF3M, RPS24, PPP4C, DCTN6, SRF, RPL37A, KANSL1, TXNL4B, MAGOH, RAD9A, PRPF40A, UBAP1, RPL22, DDX21, PPP1R7, PSMD7, TEX10, SNIP1, PRPF38B, PRAC1, C9orf78, MOCS3, MRPS5, RELA, TAF1C, MTPAP, POLA1, MED27, NUP85, SPDL1, DCTN4, VPS72, MRPS18A, IPO11, AQR, SART1, HSPA9, KCMF1, ILF2, LCE1A, CDC45, MAT2A, BUD31, GNB1L, SNRNP48, NSMCE3, POLR2L, SMARCB1, MOB4, COQ2, BOP1, NCAPG, NUMA1, SRP14, CDCA8, BRF2, YPEL5, MED22, RTEL1, NHP2, CSTF1, KRT86, NOL9, UBA3, LCE1E, EIF2S3, DIMT1, RPS19, POLD2, ARIH1, CCDC86, PSMD2, DNAAF10, POLR1A, COX17, TBCC, CRIPTO, NOP16, DHPS, RRP15, CLNS1A, ATP6V1H, BUD13, SLBP, CDC23, RPS16, CENPI, CHAF1B, NELFCD, BACC1, POLR2K, POLD1, WDR36, DAD1, DNTTIP2, MED29, RNF8, SEC13, SSRP1, MCMBP, USP8, BCLAF1, WDR43, RPL31, EXOSC3, LILRA6, NIFK, BRD8, ABCF1, SF3A1, SRSF2, MDN1, MED31, XRCC6, TRAPPC1, RTCB, CELSR2, MIS18BP1, DCTN2, THOC1, RNPC3, RPL37, TOP2A, RABGGTB, TUBGCP4, GPN1, ARL2, LIN52, RRS1, MLX, IFNL2, WDR3, POLR2C, ATP6V0C, RBM19, COX7C, INO80B, GTF2E2, SUMO2, BORA, PSMB1, SBDS, RPA1, DDX55, NELFA, YRDC, DGCR8, PMF1, SRSF6, POLR3C, NOL8, DNM2, ISCA2, TSEN54, RBM25, PSMD13, EIF3D, RPAP3, HNRNPU, NOM1, TPR, PPP1R15B, SRRM1, SNRNP27, MRPL37, RNF4, UBE2N, MRPL4, TUBG2, DPH3, WDR25, PSMC4, LCE5A, TUBGCP3, IPO9, CYP4F2, MRPS7, MRPS23, TUBGCP5, ORC3, EIF4G2, BANP, SNRPF, RAD51C, GRWD1, RPL8, MASTL, IMP3, TADA2A, OXA1L, GAR1, UBE2M, RPL27, DHX38, COG1, CHMP7, TELO2, MFAP1, CHAF1A, DHX33, GTF2A2, TONSL, HNRNPK, NDUFA13, XRN2, SMG1, SAE1, RPL28, RAC1, ANAPC5, MRPL36, PRMT5, NCBP1, PRC1, MLST8, PRELID1, FDXR, KANSL3, POLR3H, TCP1, SNRNP25, ATP6V1G1, SDE2, PCNA, AIRIM, DDX46, NDUFB9, GTF2H4, DDX20, HNRNPM, YBX1, TUBGCP6, TIMM23, OPA1, DDX52, CDC7, ANKLE2, MED17, TTC27, ICE1, RPS28, PNISR, EEF1A1, OSTC, RBX1, SLC39A7, NDUFA11, RPL34, DDX59, SRP9, YEATS4, PSMB3, SRSF1, POLR3B, SNRNP40, CIAPIN1, INCENP, CDK7, CAPZB, TPX2, GLE1, DMAP1, MRPS21, EIF3A, COASY, PSMA1, ELP2, LSM2, SEC61G, MRPL38, LAS1L, SKP1, PA2G4, ALG1, TRMT5, RPL7A, AURKA, ALYREF, DENR, CDCA5, WDR7, NUFIP1, IGBP1, CENPM, RPL10A, NOB1, DYNC1I2, PAXBP1, TSLIG1, PNPT1, DCTN3, WDHD1, RAD51, WDR55, BMS1, MSTO1, GTF2H3, TRAPPC4, SMAGP, SNRPB, HINFP, MED14, AHCTF1, EXOSC8, RPS9, SPC24, THOC5, ZNF141, RPA2, DYNLRB1, OGT, TRAPPC5, ARPC4, AARS2, ORC6, NASP, METTL17, NAT10, ZNF830, GINS3, BIRC5, ADSL, TUBA1C, TBL3, PSMD12, PCBP1, PFDN2, NUS1, ESPL1, PDCD11, FSAF1, SF3B5, RBM48, ADAT3, NOC2L, ZNHIT6, COQ4, MRPS25, TTK, POLR3K, DDX18, UQCRFS1, KIF11, PSMB7, MBTPS2, ZNF730, PSMA7, RPLP0, PUF60, POM121C, ABCE1, ZFC3H1, EIF3I, RPP30, MST1, NVL, INTS8, SENP6, RPS12, LRRC37B, INS, EIF2B5, CCNK, HRK, SLC9B1, DNAJA3, DPAGT1, TRAPPC3, SAP30BP, GINS2, RPL36A, EXOC5, COG4, SPCS2, CWC22, RFC3, PSMA6, ERCC3, PGD, MRPL24, DDX54, THAP1, HAUS6, FARSA, SGO1, BYSL, GEMIN4, MRPS16, BRIX1, RPS27A, AAMP, POTEG, EXOC3, EIF2B2, REV3L, AHCY, TFRC, CCT4, PMPCA, MCM10, SNRPD2, ZBTB11, RFC5, YEATS2, SEC61A1, BRD4, ATR, TSFM, TTF2, PCBP2, RAE1, PSMA4, HSPA5, DDOST, PKMYT1, RBM22, SON, CENPL, SNAPC1, MCM6, MYBBP1A, AFG2A, ELL, EEF2KMT, TIMM10, LRR1, SFSWAP, ABCB7, ATP1A1, CEP131, SKIC8, SFPQ, TRAPPC11, METTL16, NIP7, UQCRQ, TXNL4A, EEF2, CEP192, MVK, RPS10, ATP6V0D1, RPS18, TBC1D28, SRP19, ROMO1, NKAP, KNL1, SEC61B, EXOSC9, FDX2, USP10, COXFA4, CNOT3, RBM28, BPTF, EIF3F, RPL15, FBXO5, TMA7, RPL5, CENPA, GPKOW, CRCP, INTS3, NCAPD2, GSPT1, CCT3, CCT6A, DYNC1H1, CA5A, FAU, SNRPD3, PRPF4, MRPL14, RPL18A, MTBP, SUPT16H, NCAPH, ALG14, MRPS22, POLR2I, RRM1, GPR61, MRPS34, CTCF, CPSF2, RPL9, ELP3, KDM8, CRLS1, SNAPC2, DUXA, COPS3, FXN, PSMC5, DNAJC17, THOC7, HCFC1, RRP1, CENPW, RPL18, RPL19, PPIL4, TRIAP1, RABL2A, INO80, POLD3, EIF4E, TBCB, CDT1, HAPLN2, POLR1C, SUGP1, EXOSC4, ALG11, YARS2, MVD, RBBP6, MIS12, LTV1, CWC25, SKA3, SOWAHC, ATP6V1B2, ARGLU1, SOD1, NSL1, CNOT1, ALG13, VARS2, LONP1, GTF2H2, GTF2H1, SETD1A, PRAMEF18, RPF1, VPS25, UTP3, DCTN5, WDR74, EFL1, MTOR, SF3B1, COX5A, KRABD5, PDCD7, PSMD6, HAUS1, POMP, RPS4X, NUP98, POLR3A, KLC2, PPP1R10, RPL14, UTP20, PMPCB, EIF2S2, MRPL33, SMR3B, CLASRP, CDC20, NAA10, CDC26, CHTF8, ZMAT2, SNRNP35, SRBD1, TXN, NDUFAB1, GTF3C2, IFITM3, RBM14, ANAPC10, EFTUD2, SARNP, PPIAL4G, CCDC174, ATP6V1F, PGK1, CDK2, PES1, NUP133, ECD, CYCS, STX5, MED18, COA5, MED28, SMC4, NUTF2, EIF6, COPE, PLK4, TEFM, VPS51, CDK12, RPS15, U2SURP, SDAD1, RBBP5, SMC2, SNRPE, NCBP2, PGAM1, TOMM40, TTI2, CHMP4B, LSG1, UPF2, HMGCR, NUF2, MAD2L1BP, PRRC2A, CHERP, PIK3C3, NFYB, MCM3, NOL12, UBE2L3, VPS18, RPL13, MCM5, INTS5, SF3B4, ALG2, FNTB, ACIN1, BUB3, BCAS2, SF3B3, CCNB1, RAD51D, MRGBP, VPS33A, DUT, RMI1, RUVBL1, NSF, TAF6, PPP1R11, NCAPD3, SEC16A, ZPR1, DHFR2, COPG1, ZNF574, ATP6V1E1, CENPN, PNO1, RPS15A, RBM8A, SRP68, INTS1, PPP1CB, ZC3H18, USP17L5, HAUS7, NDUFB7, PRPF31, ATF4, TRRAP, RNF20, PSMD3, UBE2I, ZNF593, CTDP1, KTI12, NLE1, METTL3, RNGTT, GTF3C5, ZNF492, PSMA3, NAA35, GINS4, BANF1, NUDCD3, RPS23, GGTLC1, RPS20, SMU1, ANAPC2, RPS13, VPS41, GON4L, UQCRH, ILF3, SNRNP70, CCAR1, GPN3, TRNT1, ARCN1, PPIA, SARS2, PPIE, METAP1, RRP7A, AFG3L2, DHFR, NDUFS5, CENPK, RHOQ, NOC3L, POP1, LSM4, SAP18, RPL38, PCID2, URB2, PC, KIF18A, GTF2E1, PFDN6, NOL11, TRMT10C, TERF1, VBP1, PSMG3, EIF4A3, NXF1, GTF2A1, SF3B2, LYRM4, MRTO4, SUPT5H, PELP1, RPF2, OTOP1, MRPL32, GNL2, MCM2, KAT8, RANBP2, UTP15, SPCS3, CFC1, HEATR1, ERH, NUP54, UBA1, PRPF3, NAA20, TOP3A, PHF5A, CENATAC, PSMC1, PSMD11, CNN2, EEF1G, TPI1, RMP64, RPS6, PDAP1, MEPCE, MAK16, GEMIN6, SMG5, RPAP1, MED20, PPIL2, NFATC2IP, PFN1, COX5B, POU5F1B, NUP88, POLR2D, NUP214, CDC6, MED6, RPL3, DBF4, PHAX, PAF1, POP7, AKIRIN2, DDX51, VPS28, RPLP1, E4F1, FARSB, NELFE, HGS, CCT8, SNRNP200, FNBP4, DOHH, HDAC3, EIF2S1, MAP1LC3B, SMC3, MRPL41, SNW1, TAF12, CPSF4, SPAG5, ELP5, POLRMT, MRPS27, PSMD1, NUP153, FIP1L1, TAF1, U2AF2, DDX11, TUBB, TBCA, ACTR6, POLR2F, USP5, C19orf53, COPA, GEMIN7, TPRKB, YKT6, FBLIM1, SRRT, SRPRA, NAPA, PSMG2, ORC4, OSBP, DTL, POP4, ISY1, THG1L, HNRNPL, TAF10, MRPL45, SSB, NOP14, NDC1, LSM10, PSMG4, WDR5, DIS3, SDHD, RPS8, TAF5, RPP14, MRPS12, VPS13D, WBP11, INTS2, DHX15, NUBP2, SIN3A, TRMT112, CENPE, DDX47, PLRG1, NOP56, CPSF3, GOSR2, ANAPC4, RPS29, SRP72, ZBTB17, MNAT1, TCOF1, PDPK1, XPO5, EWSR1, TSR1, DDX42, RACGAP1, ATP23, DKC1, GGTLC2, RPA3, TIMCC, RINT1, PHB2, HSCB, RTF1, MAX, MED8, MT1H, COPB2, ATP6V1A, MT1E, SLC35B1, RRP12, SKA1, OSGEP, NUP107, SF3A2, USP37, PPRC1, NPLOC4, DDX23, UBTF, DDX41, CPSF6, ZNHIT3, CFAP20, IK, NUP93, SNRPG, RAD21, RPTOR, SPRYD4, PRPF19, ERCC2, AGAP6, CDC27, SLU7, NCAPH2, CMPK1, TSEN2, RPL23A, GNL3L, DNAJC8, TUBG1, RBMX, NOC4L, SLC7A6OS, NOLC1, LSM3, SURF6, CCDC59, EIF3J, USP39, EIF3E, ZMAT5, SSU72, ATP6AP2, EBNA1BP2, CRNKL1, HNRNPC, ESF1, EIF5A, CKAP5, CHMP6, TAF1D, PSMC2, PCF11, SNAPC5, AATF, RNPS1, ZNF468, SCFD1, RPL21, POLR1F, NGDN, MRPS28, SUPV3L1, SPTLC1, TAF1A, PSMB4, UBR4, POLR2B, RPAP2, TIPIN, BUB1, GMPS, GTF3C1, RNF123, MED9, SUDS3, RAB1B, LAMTOR4, WNK1, CHCHD1, NAA15, MED11, SMARCE1, SF3A3, MED4, PABPC1, RPS19BP1, MRPL10, PPP2R3C, TOMM20, ZNF407, RFT1, SLC25A3, KIF20A, SNAPC4, GABPA, YTHDC1, DHX36, CDC37, NUDT21, RPP21, SYF2, ZCCHC9, KIF4A, DDX56, RPS5, PSMB6, TMEM258, YY1, PSMB2, WDR18, PRPF38A, SNRPA1, VPS35, SART3, SMG6, RPP40, CDC73, HJURP, POLR1E, RBM39, CDC16, DHX8, MRPS11, NOP2, NRDE2, ARMC7, TICRR, RPL26, RPSA, SDHC, TP53RK, TUBA3D, CADM4, CSE1L, PPP1R2, KIF23, AP2M1, CLP1, TIMM9, NEDD8, GUK1, ATXN10, EP400, SEC63, WDR77, ZRSR2, EAPP, CCDC137, ACTR8, CCT5, PTCD3, SMC1A, SYVN1, CACNB3, HSP90B1, TRA2B, STIL, NDUFB3, NSA2, UBE2D3, RPL36AL, GGPS1, MED26, RPN1, EIF2B4, MFN2, DONSON, ATP6V0B, RAD17, GFER, HIGD2A, TAF2, DDX5, ABT1, NOL10, CPSF1, HAUS4, TRIM48, SRFBP1, SNF8, KPNB1, COPB1, DDX24, CSNK2B, EIF5, RBBP4, VMA22, PSMA5, DDX3X, EIF1AX, TARDBP, WARS2, MRPL21, TOPBP1, RPS14, VMA12, HYOU1, POP5, COX7B, WEE1, CCT2, COPS6, HYPK, POLR3E, GTF2F2, SHQ1, ANAPC11, OIP5, TCF7, HSPD1, FTSJ3, SSBP3, ZC3H8, RABGGTA, YJEFN3, EIF2B3, TTI1, CWF19L2, COG2, FOXD4, UTP4, GJA3, RPL7, CDC123, LSM6, HNRNPH1, PWP1, LETM1, PAK1IP1, ACTG1, USPL1, TCERG1, NISCH, SNRPD1, XAB2, BARD1, PABPN1, HAUS8, TBCD, HMGCS1, GRPEL1, NPM1, WTAP, MRPL34, NOP58, METTL14, PRMT1, IMP4, CLEC18C, GTF2H2C, URB1, TARS2, MAGEA6, SPRTN, ELAC2, RCC1, ATRIP, FEN1, BRF1, YJU2B, MCM4, CTNNBL1, RPS21, DTYMK, BUB1B, TFDP1, POLE, RPS3, NEDD1, PRCC, NUCLEOLIN, CIAO1, EXOSC10, MAD2L1, KAT5, GPS1, MT1B, TMED2, BTF3, UBQLN4, EXOSC2, GNL3, RNF113A, FCF1, GEMIN8, PHB1, TMA16, TTC1, NUP62, ORC1, VCP, COG3, ZNF335, POLR2H, SEH1L, DNAJC9, EIF3H, EXOC1, RASA4, NCAPG2, BCL2L1, DDX27, CINP, RPL6, PGS1, UTP18, SNU13, NUP155, TPT1, DHX9, NAA25, CENPT, RPL35A, RRN3, SMC5, GINS1, AQP7, IPO13, HAUS5, RPL23, ACTR10, HTATSF1, RANGAP1, WDR83, RPS11, MRPL35, SS18L2, RPS2, SAMM50, NACA, LENG8, RBM42, DHX37, VMP1, TAMM41, CAP1, CHMP3, NPIPA5, PELO, GBF1, POLR1G, WDR33, RPL30, MYC, RSRC2, PSMB5, PDCD2, SNAPC3, NOL6, GTF2F1, MCM7, SF1, TRAIP, EIF2B1, DSN1, TIMM22, AURKB, MED7, ZNF559, POTEM
Column: 12864_2021_8129_MOESM1_ESM.xlsx-FiPer_Consensus-ensemble_id

Genes (323): TBCE, NUP54, RPSA, DDB1, RPS27A, UBB, SNRNP200, RPL30, PDHA1, MTFMT, RPA1, CHMP2A, EIF3F, RPS17, SUPT5H, CILK1, RUVBL2, ZFR, XIAP, EEF2, SF3B2, EIF2B3, RPL13, GNL3, RPL3, PHB1, NAA10, SON, CCNG1, COPE, RPN2, SF3A1, RPL23A, EIF4E, RPL26, GLYR1, RPL18A, COPB2, COPS6, INTS9, IFT25, PHF5A, RAN, PSMB5, EIF5B, EIF3G, COX10, BOP1, DYNC1I2, WDR12, PREB, SNRPD2, OPA1, EIF3H, RPL19, PSMD1, ERAP1, NXF1, SUPV3L1, ARCN1, HNRNPU, RPP40, BIRC6, CCT3, MRPS31, DNAJC1, ZC3H13, HSPA9, DDX51, SF3B3, HNRNPK, MAPKAP1, GEMIN2, EIF4A3, RBM25, PSMC1, RPA2, HPS5, RPS11, UBA1, NAA38, THOP1, CDC40, PAFAH1B1, RPL34, POLR2F, PRKAA1, IQGAP1, NUP58, RPS18, CAP1, PHB2, SKIC8, PDE8A, U2AF2, CTDNEP1, RPLP2, PRPF38A, KICS2, CCT4, LARS2, PRPF19, RNF139, NAPA, NUDT21, EIF2B4, RTRAF, LSM6, PPP5C, RRM2B, KPNB1, DNTTIP2, GFUS, NCBP1, RBM22, RPS3, ANAPC5, ANAPC4, INCENP, USP39, POP5, RILPL2, SF3B5, RPL7A, FTSJ3, MMAB, JMJD1C, FLAD1, ARL5B, PSMA3, RBM17, PLAGL2, ATXN7, RPL27, CSE1L, PRPF31, LZIC, RPP38, ERH, PRKAB2, HNRNPL, ACTR6, RPS9, SRCAP, HAUS7, PSMD13, CCT7, PSMC3, DARS1, DDX54, PSMD12, CDK17, SRSF1, CCT8, RPS15A, RPL12, DYNC1H1, DLG5, PFN1, PSMB3, SNRPD1, NEDD8, MAPK6, GTF3C4, ZNF207, ATP6V0D1, PSMD2, ACTL6A, PRPF18, PSMA1, SDAD1, HAUS1, POLR2D, PFDN2, POLR1B, PRUNE1, EIF6, TUBB, EIF3B, TSEN2, IARS2, RPS26, PSMB6, RPS13, TFIP11, EIF3D, RPL7, COPB1, ZNF160, DDX49, SRRT, RPL37A, RPS5, NAPG, DDX18, RPL4, RPL35A, CDC5L, LSM4, TUBA1B, RPS14, RUVBL1, RPS12, RPS3A, PSMD4, JADE3, ALYREF, RPS24, RPL32, RPL10A, PRKDC, ZBTB48, RPLP0, IMP4, MED14, RPL36, PSMC2, SRFBP1, PSMB2, PPP2R2D, PSMA4, SRBD1, RPS25, PHYH, TOMM40, SUPT6H, RPL18, SNRPB, TDRD3, HSPE1, MED30, EIF2B2, TRIR, RPS20, RRM1, WDR33, ZC3H18, LUC7L3, UBL4A, C11orf24, EIF3I, PSMD7, RPL14, SNRPC, VTA1, AP2S1, DDX21, TUBGCP2, DYNC2I1, POLR2I, YY1, EIF2S2, PAPOLA, HNRNPM, RPS19, MSANTD3, RBM14, EXOSC10, SSR1, TIMM10, ETF1, RPL38, PSMC4, HEATR1, SNRNP27, KARS1, COPS8, BRIX1, CPSF2, RPL11, MTREX, BPNT2, DDX46, GAPDH, RPL37, MTX1, VCP, NUP133, SLC25A43, NPTN, RPL6, RPL31, PRPF3, RPS8, XAB2, COPS4, CCNK, PABPN1, CCT6A, DKC1, PCBP2, ISCU, GAR1, NUTF2, COPZ1, SNW1, NUP205, FDPS, RPS6, LIAS, PSMA2, CPSF3, TBC1D25, RPS7, RPS15, EIF3A, SF3A2, RPS4X, HNRNPC, RTF1, SF3B4, TCERG1, RBMX, RPL13A, SMC3, SNU13, PARN, EIF3C, PPIE, RPL24, COPA, GABPA, RPL35
Column: 12864_2021_8129_MOESM1_ESM.xlsx-curated_Hart2014-Gene

Genes (322): EIF2S2, RPSA, ISCU, WDR12, EIF3F, CAP1, RPS11, EIF2B2, KARS1, MTX1, DYNC1H1, RPL23A, CCT7, RPL14, DDX18, DNTTIP2, TUBGCP2, HAUS1, PRKAA1, TBC1D25, NAA10, ZC3H18, RPL26, NCBP1, RPL12, FTSJ3, RPS5, XIAP, RBM17, GABPA, USP39, SNRNP200, RPS18, RPL7, BOP1, QARS1, EIF3B, HAUS7, NUP54, RPP38, RPA1, PSMA2, CILK1, ARCN1, SRRT, EXOSC10, GNL3, GAR1, PSMD13, EIF3A, POP5, RPL27, RNF139, RPS17, EIF2B4, PHB1, CPSF2, GTF3C4, PRPF18, RPS14, PSMC3, PREB, INCENP, CCT8, SSR1, CCT6A, CPSF3, ZBTB48, DDX46, RPS12, POLR2D, COPB2, PSMB5, PSMD2, TFIP11, TCERG1, DNAJC1, TDRD3, ZFR, KICS2, MMAB, ZNF207, U2AF2, SUPV3L1, LZIC, RPL34, IQGAP1, PHB2, FDPS, RAN, RPN2, HNRNPC, GEMIN2, C11orf24, NAA38, CCNG1, PLAGL2, NEDD8, POLR2I, RPL3, TSEN2, KPNB1, RPA2, GLYR1, SF3B3, PSMC4, UBA1, PSMC1, RPL13, HSPE1, AP2S1, PDHA1, PPP5C, PSMB3, COPA, PSMD12, SF3B2, LIAS, RBMX, SRBD1, COPS6, CHMP2A, ACTR6, DYNC2I1, COPE, NUP133, ZNF160, PSMB2, RPL37, EIF4E, DDX51, SNRPC, ATP6V0D1, SF3A1, INTS9, IARS2, POLR2F, NUTF2, PRKAB2, EIF4A3, RPS15A, VTA1, BRIX1, PPIE, ERH, COPS4, GAPDH, COPZ1, RPL18, MAPK6, SNRNP27, POLR1B, RTF1, NPTN, RPLP2, CDK17, MTFMT, DDX21, PSMB6, EIF3C, HSPA9, HNRNPU, TUBB, UBL4A, CDC5L, PDE8A, PRKDC, EIF3H, BIRC6, PARN, SEM1, MTREX, RPS24, PRPF19, HNRNPM, ERAP1, SNRPB, PSMC2, RPL4, RUVBL1, RPLP0, LSM6, RPL7A, CTDNEP1, RPS27A, MED14, RPL31, EEF2, RPL10A, PSMD1, NAPA, MSANTD3, EIF5B, DKC1, HNRNPL, EIF6, SARS1, SMC3, RPL11, VCP, RPL6, RBM14, RPS3, IMP4, UBB, ANAPC5, DDB1, PAPOLA, CCNK, SON, DDX54, PFDN2, YY1, PCBP2, MRPS31, NAPG, FLAD1, CCT4, ACTL6A, NUP205, RPL32, RPS19, ALYREF, PSMA3, DYNC1I2, DDX49, PSMA4, SRFBP1, PRPF38A, PSMA1, LSM4, SNRPD2, PSMD7, RPL24, PFN1, RPS15, WDR33, RPL35, CSE1L, RPS9, SNRPD1, SUPT6H, RPS3A, NXF1, RPL30, GFUS, RPS26, PSMD4, CCT3, LARS2, RPL36, HEATR1, PRPF3, CDC40, PPP2R2D, PAFAH1B1, SRSF1, JMJD1C, THOP1, RPL13A, ATXN7, TBCE, COX10, EIF2B3, COPB1, MAPKAP1, OPA1, SRCAP, SKIC8, RPS4X, EIF3I, RPL38, RPS6, DLG5, RILPL2, SNW1, SF3B4, SF3A2, PHYH, RBM22, MED30, RPS8, HPS5, TRIR, RPS25, SF3B5, PRPF31, NUDT21, ARL5B, HNRNPK, RTRAF, RBM25, RPS13, PHF5A, RPL18A, RPP40, RPS20, SDAD1, ANAPC4, RUVBL2, XAB2, SLC25A43, RPS7, TOMM40, BPNT2, RRM1, ETF1, RRM2B, RPL35A, COPS8, IFT25, PABPN1, TIMM10, RPL19, DARS1, SUPT5H, RPL37A, TUBA1B, EIF3G, LUC7L3, ZC3H13, EIF3D
Column: 12864_2021_8129_MOESM1_ESM.xlsx-curated_Hart2014-hgnc_id

Paper: PMC8597285 (part 10 of 11)
